Paper: PMC7559258
Source: Rummagene, which extracts columns of genes from supplementary tables. Genes are given as human symbols even where the study used another organism, and not in the table's order.

Column: BMRI2020-7973568.nxml--Description
Caption: positively correlated with the expression levels of immune biomarkers in STAD (Tables 4 and **5**)  Correlation analysis between TYK2 and gene biomarkers of immune cells in STAD (TIMER)CorCD8+ T cellCD8BT cell (general)CD3ECD2B cellCD79AMonocyteCD115(CSF1R)TAMCD68IL10M1 macrophageIRF5COX2(PTGS2)M2 macrophageVSIG4MS4A4ANeutrophilsCD11b (ITGAM)CCR7Natural killer cellKIR2DL3KIR2DL4KIR3DL1KIR3DL2KIR3DL3KIR2DS4Dendritic cellHLA-DQB1HLA-DRAHLA-DPA1BDCA-1(CD1C)BDCA-4(NRP1)CD11c (ITGAX)Th1STAT4STAT1IFN-g (IFNG)TNF-a (TNF)Th2STAT6STAT5AIL13TfhIL21Th17IL17ATregCCR8STAT5BTGFb (TGFB1)T cell exhaustionCTLA4LAG3TIM-3 (HAVCR2)GZMB
Genes (32): CCR7 CCR8 CD2 CD3E CD68 CD79A CD8B CTLA4 GZMB HLA-DPA1 HLA-DQB1 HLA-DRA IL10 IL13 IL17A IL21 IRF5 KIR2DL3 KIR2DL4 KIR2DS4 KIR3DL1 KIR3DL2 KIR3DL3 LAG3 MS4A4A STAT1 STAT4 STAT5A STAT5B STAT6 STIM1 VSIG4
